Paper: PMC10083964
Source: Rummagene, which extracts columns of genes from supplementary tables. Genes are given as human symbols even where the study used another organism, and not in the table's order.

Column: ALZ-18-2637.nxml--Abbreviation
Caption: in the epidermal growth factor‐like domains of proteins such as Notch and its homologs, 2**5**  Summary of other human 2OGDD, their expression levels and potential roles in ADASPH, EGFHASPHD1ASPHD2OGFOD1OGFOD2OGFOD3 (C17orf101)P4HTMPHYHD1
Genes (6): ASPHD1 ASPHD2 OGFOD1 OGFOD2 P4HTM PHYHD1

Column: ALZ-18-2637.nxml--Abbv
Genes (12): ALKBH1 ALKBH2 ALKBH3 ALKBH4 ALKBH5 ALKBH6 ALKBH7 ALKBH8 FTO TET1 TET2 TET3
